Source: Rummagene, which extracts columns of genes from supplementary tables. Genes are given as human symbols even where the study used another organism, and not in the table's order.

Genes (1459): DCBLD2, PLXND1, LRATD2, SLCO3A1, ARMC7, MED1, CD36, CHRAC1, NEDD8, PGRMC2, IGFBP1, TSPAN15, CSPG4, RAI14, BICD1, IL24, PARD3, HS6ST1, SHARPIN, OPA3, FAM161A, ZDHHC7, RPS18, COL5A2, MKLN1, ALAD, RAB31, FBXO4, NPY4R, RAD51B, IRF1, AGO2, ADGRG1, CLIP4, LZTS2, PRMT3, KIRREL1, NRARP, THAP10, KCTD17, MT1E, EPB41L1, MAP1B, KRAS, RNF216, CA12, MUC5AC, IDI1, PPFIBP1, ETF1, RHEB, BAIAP2L1, TERF2, PTPN1, MGST1, ANGPTL2, HIPK2, GJC1, MOCS3, SRSF10, PLAC9, UCN3, PUF60, OSBPL3, UMODL1, HHAT, SH3TC2, FGL1, CHD2, NRP1, LITAF, CAPN2, TRIM29, DOCK5, TFPI, TRMT61A, DAB2, PTBP1, FLYWCH2, STAT1, KAZALD1, RHOF, SND1, ATXN1, IRAK2, MB21D2, OTULINL, GMPR, VCL, MBP, PRDM1, ABLIM3, PRRT3, HSPB1, ANO6, BPGM, SERPINE1, RPLP2, PPP1R12B, MYOZ1, GPX1, MAP3K7CL, HES2, RASAL2, RAC1, APOLD1, AMN1, CCDC85B, SMIM24, CLIP1, PIM3, H1-0, UBQLN4, AGFG2, TRAF2, DUSP14, INAVA, SH3KBP1, FEZ2, ERCC2, DRC8, POLR3H, TRIB3, BCLAF1, ACY1, SSTR1, GPRIN2, GYPC, CD244, PDGFC, ATOH8, TM4SF20, CD59, VXN, TMEM14B, DYNC1H1, BCAR1, SLC2A5, TRIM25, RMI2, LTBP4, CD47, ARHGEF28, WDR1, ANXA1, ABHD2, CTTNBP2NL, LRRC20, MEF2A, DPYSL2, TRIO, WNT7B, ARHGEF12, ELL, UBE2D3, PYGB, NOL4L, LRRFIP2, EFNA5, PIM1, AHNAK, LRRK1, TRAF1, ARHGAP17, SCRN1, STK32C, DNAJB1, SNX8, EIF2B4, GPAT3, TIMP2, CARD10, GCNT3, NINJ2, METTL21A, PARP16, TMEM107, CACYBP, YIPF6, TIMM50, KICS2, LRRC14, PFDN4, C12orf76, NFKBIA, TGFBI, SAXO5, HMG20B, TOR2A, ARHGAP29, PPP1R37, RIN1, TCP11L1, SLC6A6, IBTK, RARRES1, EHD2, LBH, LAMA4, POLD4, PACSIN3, BAG6, ZCCHC14, PREP, MAPKAPK3, CUEDC1, CDC20, AMOTL1, PLEKHA5, GLRX, GPR137, ADAMTS2, ZC3HAV1, MFGE8, DCAF12, NUP93, GTF2I, GPR37L1, MPC2, SLC4A4, SMURF2, SMARCC1, KIRREL3, HAVCR1, FST, MYG1, MLPH, SLC11A1, KRTAP2-2, RBM14-RBM4, ROR1, CAST, REPIN1, POFUT4, ZG16B, HOATZ, CTSL, MGST3, HRH1, ARHGAP27, NPR3, TOX4, ACTN4, MKNK2, CCDC77, ASB1, TRAPPC9, ZBTB38, FLOT1, UGT1A6, IER5, GLUD1, HCFC1, SRA1, CSTB, LETMD1, GLDC, ALDH3A1, CFLAR, GRK2, PUM2, ANKRD40, GLP2R, ETV1, PRKAG2, CAPRIN1, SEC11A, NEMF, MYADM, LDHA, EXT1, SSH1, BAG3, IMPDH1, DNAJC21, GNGT1, EID2, RCVRN, NPEPPS, NEK6, MSN, CORO1C, FZD2, REEP3, MCM2, ARHGEF2, ECE1, TXN2, DDIT4, EMP2, RPS6KB2, VGLL4, NEDD9, ARHGAP12, DUSP5, MRPS22, SNX5, TOB1, DPM2, LURAP1L, TSKU, ZNF469, COX6B2, NXNL2, TES, RAD9A, CDC50B, LIN37, PSMC4, LMNA, CBX5, NR3C1, C1QTNF6, MAMDC4, CHMP1B, MATCAP2, MRPS24, GSG1, NR1H2, BTBD16, MAGOHB, LCAT, BAX, KLF5, ESYT2, RHBDF1, SDCBP2, PKM, ALDH1A1, TREX1, SERPINH1, CRYGN, GABRB3, HS3ST3A1, YIPF2, SLC25A45, TP53BP2, MRPL24, STAT5B, HPS5, FNBP1, CIDEA, RPL41, DDX21, CCDC57, RANBP3L, HOOK2, AVL9, MCL1, TNFAIP2, NR2F6, MEF2D, CDK17, CNBP, CHSY1, DCST1, BCL10, CSNK1D, LAPTM4A, YWHAQ, DNAJC27, TBL2, TBCC, TM2D3, HNRNPH1, FABP6, PLEC, SEMA3C, FAM9B, CEP57, CEACAM16, TXNIP, COX20, ENOSF1, PHLDA1, IFT81, PAGR1, SDC4, RPLP1, RPRD1B, C1QL1, SERTAD2, EVA1A, OR4D9, GLYCTK, PURB, NID2, BHLHE41, TNS4, VAMP4, PPP2R1B, MATCAP1, PABPC1, ICE1, DAND5, CDA, TXNRD1, SLC67A1, LMNB2, ANXA11, CAD, BIN1, ACTL10, HDAC7, CIRBP, LAMB1, NAT14, BLOC1S3, LTBP3, LRFN4, GALNT2, SAMD4B, CRPPA, CAPS, INHBE, SMAD3, COL1A2, TMC7, CD27, PMEPA1, ISG15, SLC27A5, RUSC2, IER5L, AKR1B1, ITGB5, ETS1, ARL4D, CNN2, TRAM2, INSIG1, ACTB, RAB5B, ARHGEF3, ZFP36L1, LSM14A, GSDME, ID3, ANKRD33B, PTPRD, UACA, SMDT1, IRF2BPL, ATP5IF1, CYB5R3, FAM50B, ZNF668, RHOU, CRIP2, RPL27, MLF2, PTPN14, B4GALT5, FOXP1, DIDO1, FKBP2, EEF1A1, SPSB1, GPRC5A, MAT2A, KDM6B, ZCCHC3, PGAM1, CXCL2, CCDC200, DENND3, OLFML2A, DDX17, PRELID3B, SET, ISL2, HCAR2, NELFE, MYOZ2, MYO9B, RBFOX3, ZC3H3, CEP295NL, IKBKG, TAF10, TLR5, RMI1, ERCC4, NUP160, MRPS16, PITPNC1, COPS8, DCAKD, DCLK2, LIFR, AP5Z1, RREB1, TBC1D8, YPEL4, PIGW, COL6A3, SYNCRIP, SLC38A1, CLIC1, STOML2, LRRC8D, KLF2, GIP, SAE1, ZFP36L2, BAZ2A, ZNF778, LYRM1, DNMT3B, RAB17, NCOR2, FSTL3, EIF3B, ASB7, CUX1, TUBA1C, TEX14, FOSB, SRC, C1orf105, REEP6, PDGFA, SH2B2, HINT3, PRCD, EEIG1, STAM, CREB3L4, DBNDD1, SUMO2, FHOD3, RPL19, SH2B3, NFIC, TGM2, NAV2, RUNX1T1, PPOX, SMAD7, GSTP1, FNBP4, MAPK11, RNASEH1, RBBP6, IL1R1, KLF11, TIGD2, NAB2, WDR38, ILRUN, SPON2, RASSF5, FJX1, STOM, DAZAP1, AKR1B10, CIART, CDCP1, CLDN7, LDB1, KMT5B, WDR74, CYTH3, HSD17B1, SVIL, APOC1, TMEM267, LAMC2, NFATC2, IER2, STK31, ID1, PSRC1, PCYT2, CANT1, PTRH2, DDX47, BECN1, PBX4, ISG20, MYPN, NARS2, TBCB, CLTC, SUPT7L, ACLY, MISP, ADAM17, STPG4, FBLN1, RPH3A, NEDD4, LDHB, TFAP4, EEF2K, TAX1BP3, SOCS3, ENAH, ZBTB4, HIPK3, PTDSS2, ATP5PD, CTPS1, IL6, ZNF580, IGHMBP2, VSIR, EIF3D, POU1F1, LIMD1, RPL37, TAF1B, ZNF331, ZSWIM6, LRRC8A, CSF2, MBNL3, CROCC, IFFO2, NFKB2, HSD3B7, TTYH3, MYO1E, SERPINA3, RLN3, ACTRT3, IMP3, HEBP1, KIF25, LRRC37A3, PLEKHG4B, GLI2, CCR7, ANXA4, ZNF598, PTP4A2, DDX56, PLB1, TACSTD2, AKNAD1, PEX12, DUSP1, SP1, UQCRHL, GOLIM4, H2AC8, PRKCA, TNFSF18, PTGES, IPMK, POLR2C, XPA, ZNF281, HNRNPL, NFIB, AFAP1L1, HLCS, UBASH3B, INO80C, ZNF672, PPIA, PDE4D, MCFD2, ATF3, FIZ1, PDE8B, PRR3, ARID3B, KCTD15, RGS20, ZNF217, STK40, HS1BP3, YWHAG, KLF4, RAD23B, SMAD2, BBC3, FOS, ARID5B, HSPA1L, CEP20, TM4SF18, CDKN2A, AMER3, GRAMD1A, ARL5B, OSBPL9, SMAD6, ARMC9, RNF167, FAM9C, PKD2, SFR1, ITPRIPL2, ENTPD8, BIRC3, SACK1C, RICTOR, ZNF446, CHST3, PNMA2, LPIN2, ABCC1, CNOT9, MOGS, SEC61A1, KCNH3, ZMIZ1, ABCD3, DUSP4, CCN1, RPS16, CPA1, ABCA4, SULT2B1, ABL1, PEDS1, TPPP, ZNF552, TACC2, SLC38A2, LLGL1, BCAS1, PNKP, VDAC2, PMP22, TRIM8, PYCR3, HAS3, JUN, RBM42, C1orf116, GNA12, NUTF2, RSRP1, ELF3, RGS3, TUBG2, TRIB1, MAPK1IP1L, B3GNT5, TMCC2, FHL2, PVR, ENTPD2, GGA3, NR1D2, IRF3, CD55, HEXIM2, BTBD19, SUSD2, MAD1L1, ST3GAL4, MMD, MAP3K20, VPS37B, TMEM217, PGPEP1L, RNF24, ARMC5, BDH1, LGALS3, TAGLN2, MTCL1, FBXO17, LUZP1, PTGES3, COMTD1, JUP, FOXD1, CAMK2G, CDC7, GCHFR, UPP1, CCDC97, ZBTB5, CAVIN3, MYOCD, KHDC4, FADD, FADS2, TRABD2B, GDA, DCAF8, ETS2, EML4, CCDC34, NNMT, H4C11, MAFK, TRAF3IP2, HDAC5, HK2, CCDC51, HIP1R, NIBAN2, SLC39A4, MTMR12, SPOP, TMEM167B, ARHGAP1, ERF, HMGA1, ELK3, EBLN2, GALNT15, PTPMT1, PDLIM4, ST7L, ANXA2, WWC1, SLC49A3, ACOT11, PLEKHG4, PTMA, PHLDA3, PACSIN2, POP1, GALNT10, MMP2, ASS1, TEAD3, POLR1G, MYL6, TMEM129, PAQR5, CDC42SE1, GPI, SLC16A5, TGFBR3, MAGIX, ST6GAL2, TRIP10, RUBCN, ZFP36, FSCN2, HES1, ARHGAP18, RFX2, HNRNPF, UGDH, AKR1C3, SPEN, CHD9, NR2F2, UBE2V1, POLG2, EGFR, SPARC, LEPROT, COL6A2, TRIR, YAP1, CRIM1, OSBP2, TRAPPC3, C11orf68, SUN1, KIAA1217, NSUN2, COL12A1, PPP1R35, SYNJ2, COPG1, SREBF1, KRT8, LAPTM5, ABTB1, S100A10, PLAC1, PGD, IFI16, BRCA2, ANKRD11, RBM7, SP3, RBMS2, GRAMD2B, MTURN, SRSF1, FLNB, L3HYPDH, PFDN1, GRHL2, PRR16, GPR176, FBXO46, EFEMP1, LATS2, FHL3, SEC24D, CDK5RAP2, INF2, CKS2, GADD45B, BMPR1B, TIMP4, COL16A1, ALG10B, MAP2K3, LTBP2, SLC50A1, TMEM184A, CLMP, MANBAL, ARL2, CCDC80, DLC1, ADAMTS14, AXL, PLXNA1, SPTBN1, RAB26, POLRMT, PIP4P1, ATF1, USP1, KLF9, CDKN2AIP, SF3B4, PALLD, LACTB, WSB2, RAF1, BIN3, TJP1, NDUFV1, TP53I13, TTC32, SS18L2, SUSD1, LRP6, EDN2, RAB3A, FOXK1, LCN2, AHCYL1, B3GNT6, TMEM17, LIF, PORCN, ADK, RXRA, TMOD3, XPO1, CAVIN2, CES3, ZNF507, SCARB1, CALM2, NREP, KRT19, MCU, FAM228B, HR, CACNG6, TNS3, PRKCI, MGAT2, ZNF181, ZNF622, SRMS, ACOXL, LYST, ITGB1, DNAJB6, THEM4, ATP1B1, CAPG, TTLL11, PPM1F, ATP2A2, TSEN34, KPNA2, PPP1R15A, GNB1L, RPS6KA3, ZMIZ2, ZNF516, KCMF1, PTK2B, ADAMTS6, CYRIB, SLC5A11, AP1S3, NCOA3, PNN, MYO5C, CHKA, UBE2J2, UCKL1, EIF3A, NTN4, SMYD3, SPIRE2, CALHM3, SEMA4B, LAPTM4B, SUCLG2, DST, MRPL12, CRCP, ZCCHC24, CLEC16A, VPS72, TNFRSF12A, SPOCK2, BMAL1, MIIP, NUCLEOLIN, ENG, VAMP3, DOCK10, PRMT5, MRPL33, ERCC1, MTHFD1L, NTMT1, C19orf33, EPS8L3, DAG1, PPARD, SSR3, IWS1, EIF4A1, SERTAD1, IDS, PROC, TOMM40, SOWAHB, ATP2B4, SHB, TENM2, ABCC3, BRD2, CELSR1, SQSTM1, ARHGEF16, ENO1, PTPA, RALGDS, ZNF517, PPP1R3C, CLCN3, HMGN4, S100A3, IRAG1, C11orf91, TMCC1, SMOX, UNKL, PDE4B, RHOB, LRRFIP1, SMG9, SLC4A7, PXDN, HPCAL1, NPLOC4, DNM1, ASH1L, KIF2C, PNPT1, DNMBP, LTO1, SPC24, AKR1C1, SEC22B, ST6GALNAC5, TRPV2, PEX39, ENTREP3, ATE1, CASS4, DAW1, PDE1C, TNFRSF6B, CYP11A1, H4C8, EMP1, NDOR1, AHR, HEXB, RNF225, MPRIP, TNFRSF14, PRDX3, OXSR1, METRNL, TNIP1, DRC9, LY6K, PANX1, WDR25, GPD2, UPF2, CBX4, CABLES1, CAPN13, DAGLA, PRPF18, ANKRD1, CDC25B, CBX3, ATXN10, TRIM47, LGALS9, STK35, RALB, RETREG1, ARHGEF17, HSD17B10, DTWD1, RBM39, TPCN1, WDR62, MRPS23, DDX19B, LRP8, MRPL36, PRKAR1A, PLAUR, WEE1, LHFPL2, SLC25A25, BCL6B, CREB3L1, C1orf198, ITGB4, PCGF1, TPM4, TMEM134, TYSND1, USP3, CREB3L2, CFAP126, RHPN2, PCBP1, TET1, CDC42EP2, CD46, PDE4DIP, LPAR1, BMF, PLA2G15, NKIRAS2, THRA, CAV2, SHLD1, PPL, FSCN1, MGLL, GCN1, WDR81, EPS8L2, TBC1D2B, AZI2, KCNK15, SEC24C, RALY, CSGALNACT1, PPP6R3, NIPBL, HDAC9, LTBP1, CNOT12, TMEM94, CFAP184, PHLDA2, CNNM1, NOD1, PC, TCTA, SLX9, PPP1R15B, STN1, OGDH, FAM107B, H3C3, EID2B, NR4A2, COQ8B, RPL10, TPCN2, TBX21, SLC39A13, STAMBPL1, FGF13, LEKR1, SBK2, ELF4, CIC, DYNLT1, CRY2, NMT2, AKR1E2, TEAD1, PTPRE, PSAP, CUTA, AZIN1, STARD13, RCAN1, TUSC2, TFAP2C, RASA3, ME3, CLIP2, TRIOBP, S100A14, PTPRJ, ZNF860, MICAL2, EHD1, MRPS10, KDM2A, RNF181, SGCD, LGALS1, CDC42EP3, FBP1, BST1, RARA, KRT20, SLC25A37, AGER, CISD1, SAMD4A, TOM1L2, MNT, TM4SF4, DDX60L, MED15, PDXK, RAB10, RAB14, DAGLB, KRT81, PSMA6, TMEM52B, CPLX2, SACK1A, HNRNPH3, BCL2L13, CUL4B, CHP1, PLEKHO1, TMEM245, TRIM55, WDR90, C11orf24, GADD45A, ZBTB35, GMCL1, AHRR, PLEKHG6, ERRFI1, CLEC3B, RPS6KA2, TRAK1, VAV2, CUBN, KMT5A, EIF5A, ATN1, SBF2, BCAR3, IFT74, ERGIC1, DDX50, LRP5, UPK1B, CHRNA1, TEX44, VMA12, CAVIN1, IGFBP3, USP40, PRRC2B, ATPSCKMT, ATP8B1, ARFGEF2, LUC7L2, ZNF565, ITGA1, MYO1G, TRIP13, ULK1, CCDC183, CLPTM1, ARHGDIA, MRPS12, LPCAT1, SGIP1, NIPA1, GAP43, FTH1, ATXN7L3, TRNP1, PPM1H, HNF1B, LYPLA2, PRR13, KRABD2, NCOA4, MDM4, FZD6, PKP1, SLC75A1, KANK1, BMPER, THAP3, CEBPD, PLEKHG7, MBNL2, TBC1D10B, SCD, ZMYND8, BAAT, SSU72, MAML3, CHAF1A, DNAAF19, MLLT1, ST3GAL2, CCDC81, RNF213, LIMK1, RPUSD1, DLGAP4, PTPRM, NADK2, STK38, PACS1, SLC1A7, RPEL1, SUMF2, SPRED2, MET, FPGS, SYT15, MYOF, EBNA1BP2, NQO1, AFAP1L2, MTA2, CAPN12, CSNK1A1, PDLIM1, PCNA, RTN4, ICE2, CDKN2C, HK1, FAAP20, EVA1C, WFDC3, NAA20, HYPK, EPHA2, FOXJ2, PMS2, AMPD3, MYEOV, PHF19, PROZ, TBC1D22A, PHLDB1, SZRD1, MED11, NR1D1, PDLIM2, RNF223, MAPKAPK2, YTHDF1, SNX33, EML1, CDT1, ZFHX3, IQGAP1, C19orf53, ANKRD13C, IPO7, TMC1, SNX13, CIDEC, GOLPH3, ATF4, EDN1, IMPA2, PON1, CPLANE1, COBL, SCNN1A, STPG1, NME1-NME2, TSHZ3, SASH1, AP2S1, DNAJB12, ITGAV, SLC16A9, NR4A1, BFSP1, KLF16, STK17A, ITPRIP, PITPNM2, BTD, ZNF212, SIPA1L3, LRR1, RGS1, MTCL2, AP2M1, UBALD1, NRCAM, TPD52L2, PXN, EIF1, NR1H3, LPIN3, STK24, SKI, GATAD2A, MMP24OS, RASSF7, ANPEP, ANXA5, TGFB1, DMTN, LPP, SCAND1, MMP19, TRA2A, SOST, SKIDA1, FHL1, GJC2, PTP4A1, VRK2, GDF15, S100A11, PSCA, AGAP3, H2AX, RPS3, ZKSCAN1, MRPL52, ALDOA, SLC35F6, NHSL3, MYO10, EGFL7, MXRA7, ZNF302, CD63
Column: oncotarget-08-105251-s003.xlsx-Sheet1-Gene_Name; oncotarget-08-105251-s003.xlsx-Sheet2-Supplementary_Figure_2_H3K27ac_enrichment_differences_in_4_cell_lines
Caption: cell lines, we performed H3K27ac enrichment analysis at all identified SE regions (Figure 3A, **Supplementary-2**)

Genes (1594): PHLDA3, LAPTM5, HMGA1, MIIP, MAML3, BST1, CREB3L4, SUMF2, ITPRIP, CD55, EGFR, SPOCK2, LAMC2, PSAP, RASSF7, LTBP3, SNX13, RPH3A, BDH1, LLGL1, HMGN4, ATXN7L3, PLB1, PSMA6, WNT7B, MRPL24, TMEM52B, PRRT2, BCL2L13, LUZP1, SERTAD2, THAP3, NCOR2, TM4SF18, TRIR, LACTB, PLEKHG7, FAM9C, POLD4, TPM4, ANGPTL2, SSU72, MTSS2, CAVIN3, VAMP3, STN1, PUF60, GGA3, PCNA, MRPS16, ST3GAL4, ZFHX3, HSD3B7, ISG20, RALB, VAMP4, TNIP1, DCAKD, UQCRHL, FAM50B, RICTOR, TNFAIP2, RPS3, LPIN2, LDHAL6B, ROR1, RCVRN, EFEMP1, FHL3, TMEM94, MLX, NUP160, ENSA, SLC35F6, GLI2, IFT81, ITGB5, SF3B4, MAPKAPK3, LDHB, PNPLA2, CA12, FGL1, CTSL, TMEM107, RAB14, PPM1F, RALY, CRCP, RPS6KA3, TMC1, ZMIZ2, TM2D3, BIN1, SUSD2, STPG1, LAMB1, NAV2, PPM1H, HOOK2, PNN, KIRREL1, CCN1, CSPG4, TERF2, GRHL2, LMNB2, OCEL1, PPP1R14B, PPP1R15A, INTS1, CFAP45, MBNL3, PRDM1, ANKRD40, KCTD15, ANXA2, IL24, DAND5, FNBP1, SPON2, ZNF622, CPLANE1, VMA12, NR1H2, JUN, COPG1, HAVCR1, ADAM17, LETMD1, INHBE, LGALS9, GABARAP, SEMA3C, CASS4, CD36, PRKAG2, NFKBIA, CALHM3, CUL4B, RASAL2, ARHGAP1, GABRB3, TNS3, SGIP1, OXSR1, CNNM1, ABTB1, LY6K, UBE2D3, CHD9, PLK3, PTGES3, ZMIZ1, ADGRG1, NOL3, MGAT2, TRABD2B, PLAU, FAM107B, DLC1, AFAP1L1, PLA2G15, RAD51B, PEX39, ITGA1, PTP4A2, SLC25A25, ATP5IF1, UPP1, CRIM1, CTDSP1, SMOX, MGST1, RPS6KA2, PEX12, NCOA4, CCDC34, HPCAL1, EIF3A, TEAD3, PABPC1, GCN1, AFAP1L2, COMTD1, ARHGAP17, ANXA4, CHKA, PRMT3, PIM1, BCLAF1, NPY4R, REEP6, ZNF281, ERGIC1, TTLL11, RPL19, DDX17, SPSB1, CUBN, OSBP2, RNF216, C19orf53, CREB3L2, NIPA1, PEDS1, DYNLT1, LYRM1, DRC8, MAP3K7CL, MPRIP, NIPBL, ALG10B, CD27, RPLP1, IGFBP3, SBK3, CDCP1, DBNDD1, TMEM217, PON1, FAM228B, PIGW, FSCN1, GCHFR, ARHGEF28, PIP4P1, CNN2, UPF2, SRMS, LGALS3, ENO1, CBX4, POLRMT, CLEC16A, ZNF302, DAZAP1, MRPS24, MIF4GD, ZG16B, CAPNS1, PARP16, GNAL, YIF1B, S100A10, KMT5B, H2AC8, LRRC8D, MTCL1, CUTA, DNAJB1, MYO1E, ZCCHC3, TMSB10, LPIN3, ACOT11, TPPP, SLC67A1, AKR1B10, FOXK1, YWHAQ, BTBD16, STAT1, UBE2J2, CDKN2C, COX20, TTYH3, MED1, MFGE8, ENG, ZNF331, HNRNPL, CPLX2, BCAR3, ITGB4, MAFK, RNF213, PDGFC, TRDMT1, FZD2, LCAT, CELSR1, MMP19, CEP20, TRAF3IP2, AHCYL1, PDGFA, DNASE1L1, SERTAD1, PFDN1, HCAR2, CSF2, ARHGEF12, LEKR1, ZC3H4, FBXO46, CFAP126, GPR37L1, WFDC3, SUCLG2, XPA, KDM6B, BTD, PMS2, MYL6, CD46, TRNP1, MAPK1IP1L, NR3C1, SMIM24, AVL9, STK35, SLC25A22, ABCF3, ZNF580, MAP7D1, BCL6B, SLC11A1, PXN, LAPTM4A, CCDC77, NME1-NME2, TMEM259, SET, SMAD7, GSTP1, CES3, AMOTL1, H3C6, CISD1, LRP5, NAGLU, ICE1, S100A2, GIPC1, LDB1, LRRC27, PALLD, ABHD17A, GMCL1, MTMR12, EIF2B4, ABHD2, TRIB3, CANT1, BMF, LZTS2, BBC3, MAP3K20, AGFG2, LRP6, SLC39A4, HIPK2, FNBP4, CLTC, CYRIB, FKBP2, BCL3, GJC2, CCDC80, NEDD9, POP1, MTCL2, PLEKHG6, PACSIN2, NFIC, PHYHD1, SEC11A, NAT14, PGAM1, BMPER, TRIB1, DUSP1, ECE1, CCDC51, PLXND1, MAP1B, PVR, MYO19, CXCL2, SAMD4B, ZNF517, SACK1A, IMP3, PDLIM4, KRAS, ERF, ERCC2, ATF3, HINT3, CCM2, DDX56, TCTA, TBC1D2B, SRSF3, ARHGEF19, EPS8L2, SRA1, DPYSL2, IWS1, DUSP14, SRSF1, COASY, TMCC2, SCRN1, PLXNA1, RANBP3L, RAC1, CIC, ZFP36L1, FLII, SLC25A45, SLC25A37, SQSTM1, PITPNM2, KRTAP2-2, FBXO17, SACK1C, DAW1, CLIP2, CSNK1D, SLC16A9, ILRUN, LURAP1L, RPL8, SAXO5, CHSY1, MCFD2, LRRC14, HNRNPF, PTGES, THAP10, RPUSD1, SPC24, ARMC9, EFNA5, RAD1, SH3TC2, ADAMTS2, TNFAIP1, NID2, PTMA, HDAC5, FST, ZNF513, SBK2, CCDC81, CCDC85B, TUBA1C, TM4SF20, LTBP1, S100A3, CTTNBP2NL, CLMP, MCM2, CPA1, NTN4, ALAD, BCL10, ELK3, RMI2, PDXK, CHRAC1, MOGS, FAM9B, KRT80, RAB5B, SYNGR3, TNFSF18, POFUT4, ELF3, NFIX, ATN1, CUEDC1, DCST1, C11orf86, SERPINA3, ZC3H3, ST7L, PFN1, PMP22, CD59, AP2S1, PTPRJ, ZKSCAN1, HK1, TM4SF4, GPRC5A, IBTK, POU1F1, HSPB1, MED15, PBX4, TACSTD2, EID2B, EDN1, WDR62, APOLD1, SLX9, KCMF1, MMP2, FGF13, ISG15, OPA3, CLIP1, ATOH8, WDR25, JUNB, KRT19, SIPA1L3, BRD2, IFI16, ATP2B4, PSMC4, ACLY, LRRC37A3, SHC1, AKR1C3, NDOR1, WWTR1, NEDD8, CDC7, EPHA2, CHAF1A, SOWAHB, ARL5B, LYPLA2, TSPAN15, NOL4L, ANKRD9, TRIOBP, H4C9, TAF10, LIMD1, ME3, SPOP, RHBDF1, RASA3, PHF19, CTDNEP1, PTK2B, RXRA, PDLIM1, PGRMC2, TTC32, RPS18, NTMT1, C11orf91, KIAA1217, TRIM8, EXT1, SSC5D, UBE2V1, FOSL1, PCGF1, LRRFIP2, SERPINE1, MUC5AC, PANX1, NEMP1, MLPH, GLYCTK, SMAD2, LGALS1, CIDEC, ETS2, THRA, GGNBP2, KMT5A, DENND3, MYEOV, SLC27A5, MGST3, DLGAP4, HPS5, TIMM50, RUSC2, CCDC200, ST6GAL2, HSPA1L, NADK2, KLF2, EBLN2, SERPINH1, GPRIN2, ST6GALNAC5, KCTD17, FOXP1, SYT15, YAP1, VRK2, PHLDB1, TMOD3, SND1, MCU, UMODL1, OR4D9, LHFPL2, PPIA, MCL1, ID1, RFX2, CARD10, UNKL, CIART, ACY1, TEAD1, IDI1, ID3, ZC3HAV1, NIBAN2, STOM, SMYD3, CDC50B, AP1S3, TBCC, ZDHHC7, CSRP1, TRIM29, CCT5, AKR1E2, DCBLD2, SMG9, LIFR, S100A1, NFATC2, NPR3, NELFE, DUSP5, RCAN1, PACS1, HES2, MLLT1, C11orf98, DAG1, MYOZ2, ARHGDIA, PAGR1, ARID3B, GNB1L, BMAL1, ELL, TRAM2, TGM2, HSD17B1, ANKRD13C, ARHGEF2, FOXD1, EPS8L3, DNAJB12, HCFC1, MLF2, SP1, CNOT9, AHNAK, PLEC, CCDC183, PLAC9, BECN1, UACA, SASH1, UBASH3B, NRARP, MPG, PROZ, IL1R1, PRCD, MYOF, COL18A1, TRAPPC3, SHARPIN, LRRC8A, REEP3, ZBED11, CDKN2AIP, RPL27A, CSGALNACT1, LATS2, CDC42EP2, RAD23A, DTWD1, UGDH, CEBPD, ANKRD33B, ANO6, IGFBP1, MATCAP2, DRC9, ZMYND8, ERRFI1, PYCR3, FABP6, B3GNT6, PHLDA2, ASB1, SEC24D, ALDH1A1, RAD23B, GALNT2, PLEKHA5, FLYWCH2, GJC1, HK2, RAB17, SMURF2, SYNJ2, KIF25, GADD45A, CAPRIN1, DAB2, AZIN1, NT5C, MISP, WEE1, COL16A1, CDK17, TET1, PTPRD, SEC22B, PHLDA1, NUCLEOLIN, LUC7L2, ABLIM3, SLC38A1, DAGLB, SFR1, PGD, DCAF8, ACTL10, TYSND1, AMN1, CD244, GATAD2A, MRPS22, PKD2, METTL21A, KIRREL3, GMPR, SCNN1A, SKI, KHDC4, SERPINB6, MAGOHB, EMP1, IPO7, SH2B2, SCD, PLAC1, MAMDC4, SH3KBP1, RAF1, HNRNPH3, FZD6, ZBTB38, PKM, TBL2, BORCS6, PPOX, ENTPD8, KPNA2, ITGAV, TRAF1, STK40, LSM14A, BFSP1, ZFP36L2, DNAAF19, WBP2, ZBTB5, MSN, DYNC1H1, S100A14, USP3, DCAF12, PLEKHG4, PLEKHG4B, SULT2B1, ZNF565, LIN37, LPAR1, FLNA, ATXN10, CALM2, USP40, RPL23A, TRIO, NPEPPS, GNGT1, YIPF6, MB21D2, BAZ2A, PPP1R37, PRKCI, IL6, FSCN2, RETREG1, MYADM, RBBP6, IPMK, DCLK2, C12orf76, RALGDS, IGHMBP2, GPR137, ZNF778, TBC1D8, MYO1G, INF2, DDX60L, CNBP, RNF225, CDKN2A, ATPSCKMT, ZNF181, AMER3, CAPN13, KRT23, NEK6, FAAP20, MTMR11, HIPK3, TRAPPC9, TNS4, TPD52L2, AGAP3, NNMT, COPS6, SLC5A11, RAB31, MAT2A, B3GNT5, EIF3B, GPD2, H2AX, ACBD4, OLFML2A, STPG4, NEMF, TMEM184A, MKNK2, SLC4A7, PAQR5, CTPS1, PRRT3, TSHZ3, TJP1, CKS2, HYPK, NUTF2, GTF2I, NFIB, VPS37B, BLOC1S3, TRIM55, AGO2, ATF1, ACTB, PACSIN3, LTBP2, CROCC, ALDH3A1, H2BC3, SH2B3, IRAK2, RBFOX3, SPRED2, CYB5R3, RPL41, ZNF507, CAVIN2, BAIAP2L1, THEM4, RUBCN, TNFRSF1A, BIN3, TXN2, IRF2BPL, TMEM245, RBM39, RGS3, DOCK5, RBM14, TOMM40, RNF223, ENOSF1, COL1A2, CRIP1, ISL2, KRABD2, CEP295NL, MTA2, MAP2K3, GLP2R, FADS2, ABCC1, EVA1A, C1QL1, MYO5C, MOCS3, CHRNA1, ABL1, PRMT5, MRPL53, TBC1D10B, ZNF469, ADAMTS14, STAM, FJX1, PDE8B, FTH1, DIDO1, NARS2, SEC24C, ZNF860, C1orf105, GPX1, TGFBR3, CAST, EIF5A, CDC20, HDAC9, DNMBP, IGSF9, TGFB1, TUBG2, TACC2, C6orf47, RHEB, DNM1, HIP1R, PRR3, SMAD3, MKLN1, GSG1, MYO10, SNX5, CAPN12, MT1E, GLDC, AP5Z1, MANBAL, TLR5, SSH1, LASP1, FOXJ2, MRPL12, LITAF, CORO1C, PTPN1, LAPTM4B, TOM1L2, YPEL4, POLA2, MMP24OS, ATP5PD, TPCN1, CAV2, COQ8B, JMJD6, CHD2, PDE4B, BAX, NDUFV1, RUNX1T1, TMC7, CEP57, JUP, KRT8, WDR74, C8orf58, L3HYPDH, SUN1, CLIP4, TP53BP2, UGT1A6, REPIN1, AKR1B1, WDR90, SETD1B, NCOA3, SPIRE2, UCKL1, CBX5, NRCAM, CLDN7, ELF4, TAX1BP3, NR4A1, SLC25A1, SSR3, ANKRD1, POLR2C, ZFP36, ARHGAP27, PDLIM2, ETS1, PTPRM, RGS20, LIF, MRPS12, CLIC1, SPEN, YWHAG, RNF181, ATE1, CNOT12, IMPDH1, CCR7, LRRC20, KDM2A, CRYGN, GRAMD2B, NR2F6, MNT, PPFIBP1, PPP1R35, PRKCA, PEDS1-UBE2V1, HS6ST1, APOC1, SNCG, IQGAP1, MMD, FOSB, FOS, DDIT4, DDX47, NR4A2, CAVIN1, ZP3, LMNA, RHOU, RMI1, SHLD1, KLF4, DAGLA, HLCS, HEXB, ATP1B1, NINJ2, TOR2A, SGCD, KANK1, HHAT, SAMD4A, RTN4, IER5L, SUMO2, PYGB, LPCAT1, ACSM6, PREP, CDC42EP3, SEC61A1, RGS1, TRIP13, ERCC4, TEX14, RPL35, DMTN, STAMBPL1, PPP1R3C, YTHDF1, HAS3, RBMS2, PPP2R1B, TUSC2, WWC1, SDCBP2, IKBKG, AHRR, CYP11A1, RPS6KB2, ICE2, HSD17B10, SLC4A4, KLF11, MRPL52, THOC6, ARL2, ABCC3, PCYT2, SCARB1, ADAMTS6, DDX19B, RPS16, ANPEP, C1QTNF6, PPP6R3, IRF3, LDHA, CLEC3B, CLPTM1, HNF1B, TAF1B, PRR13, PPARD, PROC, BICD1, PTP4A1, CSTB, AHR, SKIDA1, ST3GAL2, MPC2, MBNL2, SCAND1, NEDD4, VAV2, SLC6A6, PBLD, DNAJB6, S100A11, PFDN4, DNMT3B, ZNF837, PXDN, TFPI, EEF2K, COL12A1, FLNB, OTULINL, DDX50, ARHGEF16, SUSD1, ITPRIPL2, UCN3, AP2M1, CIRBP, COX6B2, H3C4, CRY2, TXNIP, TCP11L1, GLRX, ZNF552, OSBPL3, NFKB2, GALNT10, TRA2A, H1-0, TMEM14B, TBCB, BIRC3, SLC16A5, RBM42, PSCA, NSUN2, GOLIM4, RPRD1B, ABCA4, SOCS3, PTRH2, MAPK11, BMPR1B, IMPA2, PTDSS2, MAGIX, MRPL36, SUPT5H, FHL1, ANXA1, SRSF10, NAA20, TP53I13, TMEM167B, SDC4, TIMP2, STK24, IDS, COBL, ANXA5, FLOT1, ARL4D, GADD45B, ETV1, CDA, KAZALD1, ENTPD2, CHP1, RAB26, WDR1, NMT2, NUP93, TFAP4, RAI1, TMCC1, EHD1, SOST, MEF2A, PTPA, BRCA2, LCN2, RAB3A, KCNK15, CRPPA, ZNF212, PKP1, CREB3L1, WDR38, RREB1, PMEPA1, HS3ST3A1, RNF24, SMAD6, EID2, VSIR, CSNK1A1, SLC38A2, CEACAM19, EVA1C, STK31, STAT3, POLR3H, ALDOA, MTHFD1L, EHD2, NOD1, C11orf68, PTPRE, SLC1A7, FHL2, STARD13, FPGS, CRTC2, INO80C, HEXIM2, ARHGAP12, STAT5B, MYPN, KRT20, RNF167, ARHGAP29, PRRC2B, TPCN2, C1orf116, ARFGEF2, PNKP, HRH1, RARA, SYNC, MBP, TMEM17, PURB, EEF1A1, LEPROT, CIDEA, RARRES1, COL6A2, TNFRSF6B, LYST, BCAR1, CACNG6, ZCCHC14, PARD3, HSD17B8, SYNCRIP, KLF9, RAD9A, STK17A, ETF1, TXNRD1, EMP2, ATF4, LRRK1, BAAT, ULK1, ERCC1, CBX3, NOXO1, TES, PPP1R12B, SMARCC1, CDT1, NPLOC4, SLC49A3, PRKAR1A, SPTBN1, ZSWIM6, IRAG1, HES5, SZRD1, ELMO3, VGLL4, ZNF668, LRATD2, TRPV2, EIF1, TGFBI, VCL, CDC25B, LIMK1, DDX21, VPS72, CCN5, COL5A2, TENM2, ZNF672, MYOZ1, MYG1, ACOXL, GAP43, GPR176, NR1D1, ADK, MET, TMEM190, KLHL22, HS1BP3, SP3, MICAL2, MXRA7, BAG6, PC, LRFN4, MGLL, RHPN2, SEMA4B, KIF2C, RPS9, MED22, EBNA1BP2, RPL27, XPO1, PGPEP1L, KCNH3, GYPC, VXN, TFAP2C, SLCO3A1, ENTREP3, DNAJC21, NAB2, SSTR1, NREP, EPB41L1, TRAK1, EEIG1, PLAUR, CAMK2G, INAVA, PRR16, INSIG1, AMPD3, SURF1, C19orf33, RPL10, LPP, CLCN3, SS18L2, CYTH3, MYOCD, PLEKHH3, NXNL2, TIGD2, SLC75A1, PUM2, RASSF5, IER3, AGER, WSB2, MYO9B, SVIL, TSKU, MAD1L1, TREX1, RBM7, BAG3, RSRP1, LAMA4, MED11, GALNT15, RPEL1, TUBB, ZNF516, CDK5RAP2, PORCN, EIF3D, COPS8, UBALD1, SLC2A5, CAPG, ITGB1, PTPN14, FEZ2, HDAC7, EGFL7, CYP24A1, CAPN2, LTO1, CLCF1, OGDH, RNASEH1, ZNF446, PIP5KL1, OSMR, PRDX3, IFT74, TIMP4, TNFRSF12A, KLF5, POLR1G, SNN, UBQLN4, BHLHE41, EIF4A1, DNAJC27, MTURN, NRP1, ZBTB4, STK38, MRPL33, H1-2, RIN1, ACTN4, GPAT3, ARMC5, IFFO2, PCBP1, TRAF2, ZNF217, B4GALT5, CAPS, FHOD3, TMEM129, PPP1R15B, GRAMD1A, TRIM25, GOLPH3, SUPT7L, PLXNB2, NKIRAS2, CDC42SE1, CCDC57, RPL37, EML1, LRR1, C1orf198, ZMYND10, VDAC2, TBX21, SPARC, NR1H3, DNAJC14, MRPS23, CD47, KRT81, FSTL3, ARHGAP18, MRPS10, LRRFIP1, YIPF2, BCAS1, PLEKHO1, CABLES1, PRPF18, USP1, STOML2, RHOB, SLC39A13, PPL, MEF2D, FBLN1, RAI14, OSBPL9, ASS1, SNX33, NR2F2, ARHGEF3, ASH1L, HMG20B, PIM3, ZBTB35, TLCD1, PTPMT1, CD63, AZI2, ATXN1, FAM161A, TRIM56, FBP1, ARHGEF17, ESYT2, ANKRD11, SBF2, TBC1D22A, AXL, GLUD1, ATP8B1, KICS2, SLC50A1, ZNF592, MAPKAPK2, DOCK10, HEXIM1, FIZ1, IER5, TMEM134, ACTRT3, RHOT2, PTBP1, TAGLN2, ARMC7, BTBD19, EDN2, DST, CEACAM16, COL6A3, SAE1, PDE4DIP, METRNL, ZCCHC24, TEX44, AKR1C1, GDA, TRIP10, ARID5B, POLG2, SNX8, CHMP1B, COL1A1, ENAH, TRMT61A, ASB7, GPI, CFAP184, RAB10, GDF15, KLF16, CACYBP, TSEN34, LBH, LRP8, CUX1, HR, PSRC1, EIF3K, ATP2A2, BPGM, PITPNC1, GSDME, NHSL3, TOX4, EML4, TMEM267, H4C8, H4C11, HEBP1, STK32C, NR1D2, PNMA2, DUSP4, GCNT3, TRIM47, NHERF2, PNPT1, GIP, S100A5, UPK1B, MDM4, WDR81, PDE1C, ABCD3, IRF1, PDE4D, ANXA11, RHOF, RLN3, CCDC97, SMDT1, CRIP2, FADD, C11orf24, CAD, NQO1, LTBP4, SRC, CHST3, DPM2, H4C12, CFLAR, SREBF1, FBXO4, IER2, HNRNPH1, GRK2, H3C3, GNA12, HOATZ, AKNAD1, POLR2L, TOB1, SHB, HES1
Column: oncotarget-08-105251-s002.xlsx-Sheet1-Unnamed_2
Caption: functions were SE-associated in 4 cell lines, such as ZFP36, ELF3, SMAD3 and HDAC5 (**Supplementary-1**)

Paper: PMC5739635
